Paper: PMC4618463
Gene lists read by software from the paper's tables and supplementary files (Rummagene). Names were converted to human gene symbols, whatever the organism studied; row order is not kept.

Column: v1.xml-Table_1-Gene_symbol
Genes (10): CHGA IGFBP2 ITIH4 LRG1 LRR1 MBL2 ORM1 SAA1 SHBG SOD3
